Gene lists read by software from the paper's tables and supplementary files (Rummagene). Names were converted to human gene symbols, whatever the organism studied; row order is not kept.

Genes (7): CDS1, ANG, ARRB2, GATA2, AMIGO1, DRD2, CHD4
Column: oncotarget-09-22095.nxml--Neuro_Panel
Caption: the expression of genes in GICs that are involved in cell proliferation (e.g., CDK1, CDK**2**)  The effects of rescue with STAT3 phosphorylation deficient mutants on gene expression in GBMX16 GICsFold ChangeDRD2GATA2CD200CCL2HLADPB1PMP22

Genes (5): CCL2, DRD2, PMP22, GATA2, CD200
Column: oncotarget-09-22095.nxml--Gene

Paper: PMC5955139
